Paper: PMC7237496
Source: Rummagene, which extracts columns of genes from supplementary tables. Genes are given as human symbols even where the study used another organism, and not in the table's order.

Column: 41598_2020_Article_65038.nxml--Annotation
Caption: overall and APOE stratified association analysis of proteins with AD are provided in Table **1**  Results of plasma-based proteome association with Alzheimer’s diseaseCDH6PRTGCNTN5GZMANCANGDF-8HAGHTN-RBeta-NGFMDGA1JAM-BCD200LXNPDGF-R-alphaLAIR-2SMPD1VWC2
Genes (16): JAM2, TNR, SMPD1, HAGH, LAIR2, CD200, PRTG, VWC2, NCAN, GZMA, PDGFRA, NGF, CNTN5, LXN, MDGA1, CDH6
